Paper: PMC11349579
Source: Rummagene, which extracts columns of genes from supplementary tables. Genes are given as human symbols even where the study used another organism, and not in the table's order.

Column: 42255_2024_1101_MOESM1_ESM.pdf-2-Gene
Genes (8): LDLR, ADIPOQ, LEP, SREBF1, APOE, KLF14, CYP19A1, LPL

Column: 42255_2024_1101_MOESM1_ESM.pdf-3-CASP1
Genes (11): PIK3R1, GHR, INSR, SIRT1, PLIN2, HOXC13, BSCL2, ESR1, PPARG, CIDEA, EPAS1

Column: 42255_2024_1101_MOESM1_ESM.pdf-5-Unnamed_1
Genes (25): KLF14, HOXC13, INSR, CIDEA, BSCL2, ESR1, PLIN2, LEP, PIK3R1, ADIPOQ, LDLR, GHR, TLR2, CYP19A1, TGFB1, TNF, CASP1, APOE, HIF1A, PPARG, TCF7L2, SREBF1, EPAS1, LPL, SIRT1
